Paper: PMC8061861
Gene lists read by software from the paper's tables and supplementary files (Rummagene). Names were converted to human gene symbols, whatever the organism studied; row order is not kept.

Column: bmjdrc-2020-002057.nxml--Protein
Caption: HSP and related protein changes are shown in **table 2**  Comparison of heat shock and related proteins between control (n=23) and type 2 diabetes (n=23) subjects at baseline and comparison of heat shock and related proteins between diabetes at baseline and following establishment of normoglycemia (4.5±0.07 mmol/L: 81±1.2 mg/dL) for 1 hour by a hyperinsulinemic clampHSP90alpha-A1HSP90alpha-B1HSP70-1AHSP70-8HSPB1HSPD1CDC37DNAJB1PPIDSTIP1CHIPUBE2G2HSP 90a/b
Genes (9): CDC37, DNAJB1, HSPA1A, HSPB1, HSPD1, PPID, STIP1, STUB1, UBE2G2
